Gene lists read by software from the paper's tables and supplementary files (Rummagene). Names were converted to human gene symbols, whatever the organism studied; row order is not kept.

Genes (6): P4HB, PPP1R15A, ZMYM5, IKBKG, XRCC6, AHCYL1
Column: mBio.03141-19-st001.docx-0-Candidate

Paper: PMC6989111
